Paper: PMC7398422
Source: Rummagene, which extracts columns of genes from supplementary tables. Genes are given as human symbols even where the study used another organism, and not in the table's order.

Column: v1.xml-Table_2-Unnamed_0; v1.xml-Table_4-Unnamed_0
Genes (10): TLR1 TLR10 TLR2 TLR3 TLR4 TLR5 TLR6 TLR7 TLR8 TLR9

Column: v1.xml-Table_3-Th1
Genes (5): TLR3 TLR4 TLR5 TLR7 TLR9
